Gene lists read by software from the paper's tables and supplementary files (Rummagene). Names were converted to human gene symbols, whatever the organism studied; row order is not kept.

Genes (8): MICA, RAET1G, MICB, RAET1L, RAET1E, ULBP1, ULBP2, ULBP3
Column: fimmu-12-651751.nxml--Ligand_name
Caption: ULBP1, ULBP3 and ULBP6 are only GPI-anchored and ULBP4 forms just transmembrane-anchored protein ( **Table 1**)  Human NKG2D ligandsPERB11.1PERB11.2RAET1IRAET1HRAET1NRAET1ERAET1GRAET1L

Genes (7): MICB, MICA, RAET1E, RAET1G, RAET1L, ULBP3, ULBP1
Column: fimmu-12-651751.nxml--Alternative_name
Caption: ULBP1, ULBP3 and ULBP6 are only GPI-anchored and ULBP4 forms just transmembrane-anchored protein ( **Table 1**)  Human NKG2D ligandsPERB11.1PERB11.2RAET1IRAET1HRAET1NRAET1ERAET1GRAET1L

Paper: PMC8044845
